Paper: PMC6063320
Source: Rummagene, which extracts columns of genes from supplementary tables. Genes are given as human symbols even where the study used another organism, and not in the table's order.

Column: 18_2018_Article_2857.nxml--Subfamily
Caption: is not the case. There are two main classes of histone-lysine demethylating enzymes (Table **4**)  Histone-lysine demethylases and substratesKDM1AKDM1BKDM2BKDM5AKDM5BKDM5CKDM5DKDM3AKDM3BKDM3CKDM4AKDM4BKDM4CKDM4DKDM7CKDM7BKDM7AKDM6AKDM6BKDM2A
Genes (11): KAT6B, KAT2B, KAT8, NCOA3, KAT6A, KAT7, HAT1, ELP3, NCOA2, CLOCK, GTF3C4

Column: 18_2018_Article_2857.nxml--Enzyme_examples
Genes (13): CLOCK, KAT6A, EP300, KAT7, KAT2A, GTF3C4, NCOA3, KAT2B, KAT8, KAT6B, CREBBP, ELP3, NCOA2

Column: 18_2018_Article_2857.nxml--Enzyme
Genes (11): KDM6A, KDM4B, KDM7A, PHF8, KDM1B, PHF2, RIOX1, KDM6B, KDM1A, KDM3A, KDM4D

Column: 18_2018_Article_2857.nxml--Alternative_name
Genes (20): KDM4D, KDM3A, KDM1B, KDM4B, KDM5B, KDM6A, PHF8, KDM3B, KDM1A, PHF2, KDM5A, KDM5D, KDM5C, JMJD1C, KDM2B, KDM4A, KDM4C, KDM6B, KDM2A, KDM7A
